Paper: PMC3715422
Gene lists read by software from the paper's tables and supplementary files (Rummagene). Names were converted to human gene symbols, whatever the organism studied; row order is not kept.

Column: pgen.1003635.s007.doc-0-Genes_on_BACs
Caption: loci were calculated from observed frequencies of 2Z-active (or 2X-active) nuclei (Table S1 and **S2**)  RNA-FISH data for platypus loci.(DOC)  Click here for additional data file
Genes (30): ACO1 MKLN1 RFX3 ZNF236 MLLT3 EBF1 PALM2AKAP2 LINGO2 IGF1R BNC2 ADGRA3 HPRT1 HSD17B4 FOXP1 SEMA6A SMARCA2 PRR16 MYO10 MPDZ GPM6A TJP1 RNF20 PLAA RBPJ TYRP1 BGN NFIB TBL1X PSIP1 KANK1

Column: pgen.1003635.s006.doc-0-Genes_on_BACs
Caption: signals in at least 97% of nuclei in both male and female fibroblast cells (**Table S1**)  RNA-FISH data for chicken loci.(DOC)  Click here for additional data file
Genes (13): HSD17B4 DPP6 CAND1 BNC2 ACO1 GALNT18 EBF1 DIAPH2 LINGO2 SOX6 HS6ST1 CRIM1 PTPRD
